Paper: PMC6478870
Source: Rummagene, which extracts columns of genes from supplementary tables. Genes are given as human symbols even where the study used another organism, and not in the table's order.

Column: 41467_2019_9695_MOESM5_ESM.xlsx-CellMiner_MoA_description-Abbreviations
Caption: metabolites in at least one KEGG pathway (Fig. 3a, Supplementary Fig. 6, Supplementary Data **4**)  Supplementary Data 4
Genes (172): ABL1 ADA AGPAT2 AKT1 AKT2 AKT3 ALK AOX1 AR ATM ATR AXL BAD BCL2 BIRC5 BLK BLOC1S3 BRAF BTK CCNT1 CDC7 CDH16 CDK1 CDK19 CDK2 CDK4 CDK5 CDK6 CDK7 CDK8 CDK9 CHEK1 CHEK2 CSF1R CTNNB1 CTSB CXCR4 CYP17A1 CYP19A1 DDR1 DHFR DNMT1 DOT1L EGFR EHMT2 EIF2AK3 EPAS1 EPHA4 ERBB2 ERG EZH2 F7 FAS FASN FGFR1 FGFR2 FGFR3 FGFR4 FLT1 FLT3 FYN GART GEMIN2 GLS GSK3A GSK3B GSTP1 HCK HDAC9 HIF1A HK2 HPGD IDH1 IDH2 IDO1 IDUA IGF1R IL6 IMPDH1 IMPDH2 JAK1 JAK2 JAK3 KDM1A KDR KIF11 KIT KLF4 KMT2A KMT5A LCK LDHA LYN MAP2K1 MAP2K2 MAP3K5 MAPK1 MAPK14 MAPK8 MCL1 MDM2 MELK MERTK MET MGLL MGMT MST1R MTF1 MTOR MYC NAMPT NEDD8 PAK4 PARP1 PARP2 PBK PDE6D PDGFRB PDK1 PGR PHEX PIK3CG PIM1 PIM2 PIM3 PKM PLK1 PORCN PPARG PPAT PRKCA PRKDC PRMT5 PRMT6 PROM1 PTGS2 PTK2 PTK2B PYGL RAD51 RAF1 RASA1 RET RHO ROS1 RPS6 SLC16A1 SLC16A7 SLC2A1 SMO SMYD2 SOAT1 SRC STAT3 SYK TEK TGFB1 TIRAP TLR7 TLR8 TNKS TTK TWF1 TYMS VCP VEGFA WDR5 WEE1 XDH XPO1 YES1 ZHX2

Column: 41467_2019_9695_MOESM6_ESM.xlsx-Sheet1-TR
Caption: Analysis of phosphorylation interaction networks in yeast**5**  Supplementary Data 5
Genes (96): AATF AIP APEX1 ARID1A BIN1 BRD7 BTF3 CEBPB CEBPZ CHD4 CNBP COPS5 CRABP2 CTBP1 CTNNB1 DEK DNMT1 EHMT2 EIF2AK2 ENO1 EWSR1 FHL2 FUBP1 FUBP3 FUS GTF2I HCFC1 HDAC1 HDAC2 HDGF HEXIM1 HMGA1 HMGA2 HMGB2 HMGN1 HMGN3 HNRNPD HTATIP2 ID1 IFI16 ILF2 ILF3 KHDRBS1 KHSRP LRRFIP1 MAFF MCM6 MECP2 MTA1 MTA3 NCOR2 NELFB NFKB2 NPM1 PA2G4 PARP1 PAWR PDCD11 PGR PHB2 PIR PML PURA RB1 RBBP7 RBMX RELA SCAND1 SF1 SFPQ SIN3A SMAD3 SMARCB1 SND1 SNW1 SP1 SRSF1 SSB STAT1 STAT3 STAT5B STAT6 TAF5 TP53 TP53BP1 TRIM28 TRRAP TSG101 UBTF UHRF1 USF2 XRCC5 XRCC6 YBX1 YY1 ZFHX3

Column: 41467_2019_9695_MOESM6_ESM.xlsx-Sheet1-KINASE
Caption: Analysis of phosphorylation interaction networks in yeast**5**  Supplementary Data 5
Genes (63): ALDOA AXL BCKDK BLVRA CAD CAMK2D CASK CDK1 CDK2 CDK6 CERT1 CKB CKM CSK CSNK1A1 CSNK2A1 CSNK2B EGFR EIF2AK2 EPHA2 EPHB2 ERBB2 FES GTF2F1 HSPA5 ILK LCK MAP2K1 MAP2K2 MAP2K3 MAPK1 MAPK14 MERTK MYLK NEK9 NME1 NME2 OXSR1 PAK2 PBK PGK1 PKM PKN2 PLK1 PRKACA PRKDC PRP4K PTK2 ROCK2 RPS6KA3 SRC SRPK1 SRPK2 STK10 STK24 STK3 STK39 TGM2 TTK VRK1 WNK1 YES1 ZAP70

Column: 41467_2019_9695_MOESM3_ESM.xlsx-TRactivity-Sheet_1_Estimates_for_relative_activity_of_728_TRs_in_59_cell_lines_NCI-60; 41467_2019_9695_MOESM3_ESM.xlsx-TRactivity_std-Sheet_2_Standard_deviation_of_relative_activity_of_728_TRs_in_59_cell_lines_NCI-60
Caption: for 53 cell lines with a genome-scale network of literature-curated TR-target gene interactions (TRRUST database**2**)  Supplementary Data 2
Genes (727): AATF ABL1 AHR AIP AIRE ANKRD1 APBB1 APC APEX1 AR ARID1A ARID3A ARNT ARX ASCL1 ASH1L ASXL1 ATF1 ATF2 ATF3 ATF4 ATF5 ATF6 ATF7 ATM ATOH1 BACH1 BACH2 BARD1 BARX2 BCL11A BCL11B BCL3 BCL6 BDP1 BHLHE41 BIN1 BMAL1 BMAL2 BPTF BRCA1 BRD7 BRIP1 BTAF1 BTF3 BTG2 CBFA2T3 CBFB CBX6 CBX7 CBX8 CDCA7L CDX1 CDX2 CEBPA CEBPB CEBPD CEBPE CEBPG CEBPZ CHD4 CHD8 CIITA CITED2 CLOCK CNBP CNOT7 CNOT8 COP1 COPS5 CRABP2 CREB1 CREB3 CREB3L1 CREB5 CREBBP CREM CRTC1 CRX CTBP1 CTCF CTCFL CTNNB1 CTNNBIP1 CUX1 DACH1 DBP DDB2 DDIT3 DEAF1 DEK DLX3 DLX4 DLX5 DNMT1 DNMT3A DNMT3L DR1 E2F1 E2F2 E2F3 E2F4 E2F5 E2F6 E2F7 E2F8 E4F1 EAPP EBF1 ECD EGR1 EGR2 EGR3 EHF EHMT2 EIF2AK2 ELF1 ELF2 ELF3 ELF4 ELK1 ELK3 ELK4 ELL EN1 ENO1 EP300 EPAS1 ERCC2 ERCC3 ERF ERG ESR1 ESR2 ESRRA ESRRG ETS1 ETS2 ETV1 ETV2 ETV3 ETV4 ETV5 ETV6 EVX1 EWSR1 EZH2 FHL2 FLI1 FOS FOSB FOSL1 FOSL2 FOXA1 FOXA2 FOXA3 FOXC1 FOXD3 FOXE1 FOXF1 FOXF2 FOXG1 FOXH1 FOXJ1 FOXK2 FOXL1 FOXL2 FOXM1 FOXN1 FOXN4 FOXO1 FOXO3 FOXO4 FOXP1 FOXP2 FOXP3 FOXQ1 FUBP1 FUBP3 FUS GABPA GABPB1 GABPB2 GATA1 GATA2 GATA3 GATA4 GATA5 GATA6 GBX2 GCM1 GCM2 GFI1 GFI1B GLI1 GLI2 GLI3 GLIS3 GRHL1 GSC GTF2B GTF2I GTF3A GZF1 HAND2 HAX1 HBP1 HCFC1 HDAC1 HDAC10 HDAC11 HDAC2 HDAC3 HDAC4 HDAC5 HDAC7 HDAC9 HDGF HES1 HES6 HEXIM1 HEY1 HEY2 HHEX HIC1 HIF1A HIF3A HINFP HIPK2 HIVEP2 HLF HLX HMGA1 HMGA2 HMGB2 HMGN1 HMGN3 HNF1A HNF4A HNF4G HNRNPD HOPX HOXA1 HOXA10 HOXA11 HOXA4 HOXA5 HOXA7 HOXA9 HOXB1 HOXB13 HOXB4 HOXB7 HOXC11 HOXC13 HOXC6 HOXC8 HOXD1 HOXD3 HOXD9 HR HSF1 HSF2 HSF4 HTATIP2 ID1 ID2 ID3 ID4 IFI16 IKBKB IKZF1 ILF2 ILF3 ING1 ING2 ING4 IRF1 IRF2 IRF3 IRF4 IRF5 IRF6 IRF7 IRF8 IRF9 ISL1 JARID2 JDP2 JUN JUNB JUND KAT2B KAT5 KAT6A KCNIP3 KDM2A KDM4B KDM4C KHDRBS1 KHSRP KLF1 KLF10 KLF11 KLF12 KLF13 KLF15 KLF16 KLF2 KLF3 KLF4 KLF5 KLF6 KLF7 KLF8 KLF9 KMT2C L3MBTL1 LCOR LDB1 LEF1 LHX2 LHX3 LHX4 LIMD1 LIN28A LMO2 LMO3 LMO4 LMX1B LRRFIP1 LYL1 MAF MAFA MAFB MAFF MAFG MAFK MAML1 MAX MAZ MBD1 MBD2 MCM6 MECP2 MED1 MED15 MED23 MEF2A MEF2C MEF2D MEIS1 MEN1 MITF MLLT10 MLLT3 MLX MLXIPL MRTFA MSC MSX1 MSX2 MTA1 MTA2 MTA3 MTF1 MXD1 MXD4 MXI1 MYB MYBBP1A MYBL1 MYBL2 MYC MYCN MYF5 MYF6 MYOCD MYOD1 MYOG MZF1 NAB1 NAB2 NANOG NCOA1 NCOA2 NCOA3 NCOA4 NCOA6 NCOR1 NCOR2 NELFB NELFCD NEUROD1 NEUROG3 NF1 NFAT5 NFATC1 NFATC2 NFATC3 NFATC4 NFE2 NFE2L1 NFE2L2 NFIA NFIB NFIC NFIL3 NFIX NFKB1 NFKB2 NFKBIA NFRKB NFYA NFYB NFYC NHLH2 NKX2-1 NKX2-2 NKX2-3 NKX2-5 NKX3-1 NOTCH3 NPAS1 NPAS2 NPAS3 NPM1 NR0B1 NR0B2 NR1D1 NR1H2 NR1H3 NR1H4 NR1I2 NR1I3 NR2C2 NR2E3 NR2F1 NR2F2 NR2F6 NR3C1 NR3C2 NR4A1 NR4A2 NR4A3 NR5A1 NR5A2 NRF1 NRIP1 NRL NSD1 NSD2 NUPR1 ONECUT1 ONECUT2 OTX1 OTX2 PA2G4 PARP1 PAWR PAX1 PAX2 PAX3 PAX4 PAX5 PAX6 PAX8 PBX1 PBX2 PCGF2 PDCD11 PDX1 PER1 PER2 PGR PHB2 PHF10 PHOX2A PHOX2B PIAS1 PIAS2 PIAS3 PIAS4 PIR PITX1 PITX2 PITX3 PKNOX1 PLAG1 PLAGL1 PLAGL2 PML POLR1A POLR1H POU1F1 POU2AF1 POU2F1 POU2F2 POU3F1 POU3F2 POU3F4 POU4F1 POU4F2 POU5F1 PPARA PPARD PPARG PPARGC1A PRDM1 PRDM14 PREB PROX1 PTF1A PTMA PTTG1 PURA RAD51 RARA RARB RARG RB1 RB1CC1 RBBP7 RBL1 RBL2 RBMX RBPJ REL RELA RELB REST RFX1 RFX2 RFX3 RFX5 RFXANK RFXAP RNF14 RORA RORC RREB1 RUNX1 RUNX1T1 RUNX2 RUNX3 RXRA SALL3 SALL4 SATB1 SATB2 SCAND1 SEC14L2 SERTAD1 SETBP1 SF1 SFPQ SHOX SIM2 SIN3A SIRT1 SIRT2 SIX1 SKI SKIL SLA2 SLC2A4RG SMAD1 SMAD2 SMAD3 SMAD4 SMAD7 SMARCA1 SMARCA4 SMARCB1 SMURF2 SNAI1 SNAI2 SND1 SNIP1 SNW1 SOX10 SOX11 SOX17 SOX2 SOX3 SOX4 SOX5 SOX6 SOX9 SP1 SP100 SP2 SP3 SP4 SP7 SPDEF SPEN SPI1 SPIB SRCAP SREBF1 SREBF2 SRF SRSF1 SRY SSB SSX2 STAT1 STAT2 STAT3 STAT4 STAT5A STAT5B STAT6 SUGP1 SUPT3H TAF1 TAF12 TAF4 TAF5 TAL1 TBL1X TBP TBR1 TBX2 TBX20 TBX21 TBX3 TBX5 TCEAL1 TCF12 TCF19 TCF21 TCF3 TCF4 TCF7 TCF7L2 TCFL5 TEAD1 TEAD4 TEF TFAP2A TFAP2B TFAP2C TFAP4 TFCP2 TFCP2L1 TFDP1 TFDP3 TFEB TGIF1 THRA THRB TIAL1 TLE5 TLX1 TNFAIP3 TOB1 TP53 TP53BP1 TP63 TP73 TRERF1 TRIB3 TRIM16 TRIM24 TRIM28 TRPS1 TRRAP TSC22D1 TSC22D3 TSG101 TTF2 TWIST1 TWIST2 UBP1 UBTF UHRF1 URI1 USF1 USF2 UTF1 VDR VEZF1 VHL WT1 WWP1 WWTR1 XBP1 XPC XRCC5 XRCC6 YBX1 YY1 ZBTB14 ZBTB16 ZBTB17 ZBTB2 ZBTB5 ZBTB7A ZEB1 ZEB2 ZFHX3 ZFP36 ZFP36L1 ZHX2 ZHX3 ZIC1 ZIC2 ZMYND11 ZNF143 ZNF148 ZNF160 ZNF175 ZNF202 ZNF217 ZNF224 ZNF239 ZNF24 ZNF267 ZNF300 ZNF350 ZNF382 ZNF383 ZNF444 ZNF76 ZSCAN21

Column: 41467_2019_9695_MOESM3_ESM.xlsx-TRgene_network-Sheet_3_TR-gene_target_network_used_to_derive_relativ_TR_activities
Caption: for 53 cell lines with a genome-scale network of literature-curated TR-target gene interactions (TRRUST database**2**)  Supplementary Data 2
Genes (2204): A2M ABCA1 ABCA3 ABCB1 ABCB11 ABCB4 ABCB8 ABCC1 ABCC2 ABCC3 ABCC6 ABCG1 ABCG2 ABCG4 ABCG5 ABCG8 ABL2 ACACA ACACB ACADL ACAN ACAT1 ACAT2 ACE ACHE ACLY ACMSD ACO1 ACOT7 ACOX1 ACP5 ACR ACRV1 ACSL1 ACTA1 ACTA2 ACTC1 ACTG2 ACVRL1 ADA ADAM10 ADAM12 ADAM17 ADAM23 ADAMTS1 ADAMTS5 ADGRB1 ADH1A ADIPOQ ADIPOR1 ADIPOR2 ADM ADORA1 ADORA3 ADRA1A ADRA2B ADRB2 ADRB3 AFP AGER AGGF1 AGR2 AGT AGTR1 AHR AHRR AICDA AKAP12 AKR1B1 AKR1C3 AKR1C4 AKT1 AKT2 ALAS1 ALAS2 ALB ALDH1A1 ALDH1A3 ALDOA ALDOB ALKBH2 ALOX12 ALOX15 ALOX15B ALOX5 ALOX5AP ALPI ALPL ALX4 AMACR AMH AMHR2 ANAPC4 ANG ANGPT1 ANGPT2 ANGPTL4 ANKRD1 ANPEP ANTXR1 APAF1 APC APCS APEX1 APLNR APLP1 APOA1 APOA2 APOA4 APOA5 APOB APOBR APOC3 APOD APOE APOM APP AQP3 AR ARF1 ARF6 ARG1 ARHGEF1 ARNT ART1 ASAH1 ASCL1 ASCL2 ASF1B ASH1L ASNS ASPH ASPM ASPN ASS1 ASXL1 ATAD2 ATF2 ATF3 ATF4 ATF5 ATF7 ATG7 ATM ATP1B1 ATP2A2 ATP2A3 ATP2C1 ATP5F1A ATP6V0A2 ATP6V0E1 ATXN2 ATXN7 AURKA AURKB AVP AXIN1 AXIN2 AXL B2M B4GALT1 B4GALT5 BAALC BABAM2 BACE1 BACE2 BACH1 BAD BAG1 BAG2 BAG3 BAK1 BAMBI BAP1 BARD1 BATF3 BAX BBC3 BCAR1 BCAT1 BCL11A BCL2 BCL2A1 BCL2L1 BCL2L11 BCL2L13 BCL3 BCL6 BDKRB1 BDKRB2 BDNF BECN1 BEST1 BEX2 BGN BHLHE22 BHLHE40 BHMT BID BIRC2 BIRC3 BIRC5 BIRC7 BLK BLM BLMH BLTP3A BMAL1 BMI1 BMP2 BMP4 BMP7 BNIP3 BPI BRCA1 BRCA2 BRD2 BRD3 BRD7 BRS3 BSG BST2 BTG1 BTG2 BTG3 BTK BTRC BUB1B C1QB C1QBP C1QTNF5 C3 C4BPB CA12 CA2 CA9 CABIN1 CABLES1 CACNA1H CAD CALB1 CALD1 CALR CAPN10 CAPN6 CAPNS1 CARD11 CARD8 CARM1 CARTPT CASP1 CASP2 CASP3 CASP7 CASP8 CASP9 CASR CAT CAV1 CAV3 CBFB CBS CBX5 CCK CCL11 CCL13 CCL17 CCL19 CCL2 CCL20 CCL21 CCL22 CCL26 CCL3 CCL4 CCL5 CCL7 CCN1 CCN2 CCNA1 CCNA2 CCNB1 CCNB2 CCNC CCND1 CCND2 CCND3 CCNE1 CCNG2 CCNT1 CCR1 CCR2 CCR3 CCR4 CCR5 CCR6 CCR7 CD14 CD151 CD163 CD19 CD1D CD2 CD22 CD247 CD28 CD2AP CD33 CD34 CD36 CD38 CD3G CD4 CD40 CD40LG CD44 CD46 CD58 CD6 CD68 CD69 CD74 CD79A CD82 CD83 CD86 CD8A CD8B CD99 CDA CDAN1 CDC25A CDC25B CDC25C CDC34 CDC42 CDC42BPG CDCA7 CDH1 CDH11 CDH17 CDH2 CDH3 CDH5 CDH6 CDK1 CDK2 CDK20 CDK4 CDK5R1 CDK6 CDK7 CDKN1A CDKN1B CDKN1C CDKN2A CDKN2B CDKN2C CDKN3 CDO1 CDT1 CDX2 CEACAM1 CEACAM5 CEBPA CEBPD CEBPE CEL CENPH CENPW CERS2 CES1 CETP CFB CFH CFI CFLAR CFTR CGA CHAC1 CHAT CHD4 CHD8 CHEK1 CHEK2 CHGA CHGB CHI3L1 CHKA CHRNA1 CHRNA3 CHRNA5 CHRNB4 CHRNE CHST4 CHUK CIAO1 CIC CIDEA CIITA CISH CITED2 CKM CKS2 CLCN5 CLCNKA CLDN2 CLDN3 CLDN7 CLEC4C CLEC4G CLGN CLK3 CLOCK CLU CNMD CNP CNR1 CNTNAP2 COL10A1 COL11A1 COL11A2 COL18A1 COL1A2 COL2A1 COL4A1 COL4A3 COL4A4 COL7A1 COMP COP1 COPS5 CORO1C COX4I1 COX6A1 COX7C CPT1A CPT1B CR1 CR2 CRABP1 CRABP2 CREB1 CREB3 CREBBP CRH CRHBP CRHR1 CRIPTO CRISP1 CRISP3 CRLF1 CRMP1 CRP CRTC1 CRX CRY1 CRY2 CRYAB CSF1R CSF2 CSF2RA CSF3R CSNK2A1 CSNK2B CSRP1 CST5 CSTA CTLA4 CTNNB1 CTNNBIP1 CTPS1 CTSB CTSD CTSG CTSK CTSS CUX1 CX3CL1 CXADR CXCL1 CXCL10 CXCL12 CXCL14 CXCL2 CXCL5 CXCL9 CXCR1 CXCR2 CXCR3 CXCR4 CXCR5 CYBB CYC1 CYFIP2 CYP11A1 CYP11B1 CYP11B2 CYP17A1 CYP19A1 CYP1A2 CYP1B1 CYP24A1 CYP27A1 CYP27B1 CYP2B6 CYP2C19 CYP2C8 CYP2C9 CYP2D6 CYP2E1 CYP2F1 CYP2J2 CYP3A4 CYP3A5 CYP3A7 CYP4F12 CYP7A1 CYP7B1 CYP8B1 CYSLTR1 DAB2 DACH1 DACT1 DACT2 DACT3 DAP3 DAPK1 DAPK2 DBH DBI DBP DCBLD2 DCC DCDC2 DCK DCN DCST1 DCST2 DCT DDB1 DDB2 DDC DDIT3 DDIT4 DDX18 DDX20 DDX21 DEFA5 DEFA6 DEK DES DGCR8 DGKG DHCR24 DHFR DHRS2 DHX9 DICER1 DIRAS3 DISC1 DKK1 DKK3 DKK4 DLC1 DLG4 DLK1 DLL1 DLL4 DLX5 DMD DMPK DMRT1 DNAJB4 DNAJC3 DNASE1 DNASE2 DNASE2B DNM3 DNMT1 DNMT3A DNMT3B DNTT DOCK1 DOK1 DPYSL2 DR1 DRAM1 DRD1 DRD2 DRG2 DSC2 DSG4 DST DUSP1 DUSP10 DUSP4 DUSP6 DYRK1A E2F1 E2F2 E2F3 E2F4 E2F6 E2F7 EAF2 EAPP EBI3 EBNA1BP2 ECE1 ECT2 EDA EDEM2 EDN1 EDNRB EFNA1 EFNB3 EGF EGFR EGLN1 EGLN2 EGLN3 EGR1 EGR2 EGR3 EIF2AK1 EIF2AK2 EIF3M EIF4E ELANE ELAVL1 ELF1 ELF3 ELF4 ELK1 ELMO3 ELN ELOVL6 EMX2 ENG ENO1 ENPP2 EOMES EP300 EPAS1 EPB41L3 EPB41L4B EPCAM EPHA1 EPHA2 EPHA3 EPHB2 EPO EPOR ERAP1 ERAP2 ERBB2 ERBB3 ERBB4 ERCC1 ERCC2 ERCC4 ERCC5 EREG ERG ERN1 ERO1A ERP29 ERP44 ERVFRD-1 ERVW-1 ESCO2 ESR1 ESR2 ESRRA ESRRG ETF1 ETS1 ETS2 ETV1 ETV2 ETV3 ETV4 ETV6 EVPL EXT1 EZH2 EZR F10 F12 F13A1 F2R F3 F7 F8 F9 FAAH FABP1 FABP2 FABP4 FABP5 FABP6 FABP7 FADD FAM162A FANCA FAP FAS FASLG FASN FBLN1 FBN1 FBP1 FBXO32 FCER1A FCER2 FCGR1A FCGR2B FCGR3B FCGRT FDFT1 FDPS FDXR FES FGA FGB FGF1 FGF10 FGF19 FGF2 FGF21 FGF4 FGF7 FGF8 FGF9 FGFBP1 FGFR3 FGFR4 FGG FGL1 FGL2 FHIT FHL2 FKBP4 FKBP5 FLG FLI1 FLNA FLT1 FLT3 FLT4 FMO3 FMO4 FMR1 FOLH1 FOLR1 FOS FOSB FOSL1 FOXA1 FOXA2 FOXC1 FOXC2 FOXD1 FOXE1 FOXF1 FOXL1 FOXM1 FOXO1 FOXO3 FOXP1 FOXP2 FOXP3 FSHB FSHR FST FSTL3 FURIN FUS FUT2 FUT3 FUT4 FUT7 FXN FXR2 FZD1 G0S2 G6PC1 G6PD GABPA GABRB3 GABRE GADD45A GADD45G GALNT3 GALT GAPDH GAST GATA1 GATA2 GATA3 GATA4 GATA5 GATA6 GBA1 GBP1 GC GCG GCGR GCK GCLC GCM1 GDA GDAP1 GDF15 GDF3 GDNF GFAP GFER GFI1B GGPS1 GH1 GH2 GHR GINS3 GIPR GJA1 GJA5 GJB1 GJC2 GJD2 GK GKN2 GLCE GLI2 GLP1R GLRA1 GLS GM2A GML GMPS GNAS GNLY GNRH1 GNRH2 GOT1 GP1BA GP1BB GP6 GP9 GPA33 GPNMB GPR39 GPX4 GREB1 GRHL2 GRIN1 GRIN2B GRK2 GRM2 GRPR GSC GSC2 GSK3A GSK3B GSS GSTA1 GSTM1 GSTP1 GTF2B GTF2I GTF3C1 GTF3C2 GUCA2B GUCY1B1 GUCY2C GUSB GYPA GYPB GZMB H2AX HAMP HAND2 HAS2 HAX1 HBB HBE1 HBEGF HBP1 HBZ HCFC1 HCK HCN2 HDAC1 HDAC2 HDAC4 HDAC5 HDAC7 HDAC8 HDAC9 HDC HECA HEMGN HEPH HES6 HESX1 HEY1 HEY2 HGF HIC1 HIF1A HINFP HIPK2 HK2 HLA-A HLA-B HLA-C HLA-DMA HLA-DMB HLA-DOA HLA-DOB HLA-DPA1 HLA-DPB1 HLA-DQA1 HLA-DQB1 HLA-DQB2 HLA-DRA HLA-DRB1 HLA-DRB4 HLA-E HLA-F HLA-G HLF HLTF HLX HMGA1 HMGA2 HMGB1 HMGCR HMGCS1 HMGXB4 HMMR HMOX1 HNF1A HNF4A HNRNPA1 HNRNPA2B1 HOMER3 HOPX HOXA10 HOXA2 HOXA4 HOXA7 HOXA9 HOXB1 HOXB13 HOXB4 HOXB7 HOXC6 HOXC8 HOXD9 HP HPGD HPGDS HPR HPSE HPSE2 HR HRAS HRK HSD11B2 HSD17B1 HSD17B11 HSD17B2 HSD17B6 HSD3B1 HSD3B2 HSP90AA1 HSP90AB1 HSPA1L HSPA4 HSPA5 HSPA6 HSPA8 HSPB1 HSPB8 HSPD1 HSPE1 HSPH1 HTR1A HTRA2 HTT HYAL1 HYOU1 IAPP IBSP ICAM1 ICAM2 ICAM3 ID1 ID2 ID3 ID4 IDO1 IDO2 IER3 IFI16 IFIT3 IFITM3 IFNA2 IFNAR1 IFNGR1 IGF1 IGF1R IGF2 IGF2BP1 IGF2BP2 IGF2R IGFBP1 IGFBP3 IGFBP4 IGFBP5 IHH IKBKB IKBKE IL10 IL11 IL12A IL12B IL12RB2 IL13 IL17A IL17C IL1A IL1B IL1R1 IL1R2 IL1RN IL2 IL21 IL22 IL23A IL23R IL24 IL27 IL2RA IL2RB IL2RG IL3 IL32 IL33R IL5 IL5RA IL6 IL6R IL6ST IL7 ILF3 ILK IMPDH2 ING1 ING4 INS INSL3 INSM1 INSR IPO7 IRAG1 IRAK2 IRF2 IRF3 IRF4 IRF5 IRF7 IRF8 IRF9 IRS2 ISG20 ISL1 ISYNA1 ITGA2 ITGA2B ITGA4 ITGA5 ITGA6 ITGA9 ITGAD ITGAM ITGAV ITGAX ITGB1 ITGB2 ITGB3 ITGB3BP ITGB4 ITGB7 ITGB8 IVL JAG1 JAK1 JAK2 JAK3 JCHAIN JUN JUNB JUND JUP KAT5 KCNH2 KCNJ11 KCNMA1 KCNN4 KCNQ2 KCNQ3 KCTD11 KDM2A KDM5C KDR KHSRP KIF2C KIN KIR3DL1 KISS1 KISS1R KIT KL KLF1 KLF10 KLF11 KLF12 KLF2 KLF3 KLF4 KLF5 KLF6 KLF8 KLF9 KLK1 KLK2 KLK3 KLK4 KPNA2 KRAS KRT10 KRT12 KRT13 KRT14 KRT15 KRT16 KRT17 KRT18 KRT20 KRT4 KRT5 KRT7 L1CAM L1TD1 LAMA3 LAMB1 LAMC2 LAPTM4B LAT LATS2 LBP LCAT LCK LCN2 LCT LDHA LDHC LDLR LEF1 LEFTY1 LEP LGALS1 LGALS3 LGALS3BP LGALS4 LGALS9 LGR5 LHB LHCGR LHX3 LHX6 LILRB1 LILRB2 LILRB4 LIN28A LIN28B LIN54 LIPC LIPE LITAF LMO1 LMO2 LMO3 LMO4 LMO7 LMTK2 LNPEP LOX LOXL2 LOXL4 LPAR2 LPIN1 LPL LRBA LRIG2 LRP5 LRRN3 LSS LTA LTB LTBP1 LTBR LTC4S LTF LXN LYL1 LYZ MACROD1 MAD1L1 MAD2L1 MADCAM1 MAF MAFF MAOA MAOB MAP1A MAP1LC3A MAP1LC3B MAP2 MAP2K4 MAP3K1 MAP3K14 MAP3K5 MAP4 MAPK1 MAPK14 MAPK3 MAPK7 MAPK8 MAPKAPK3 MAT2A MAT2B MATN1 MAVS MBD2 MBP MC1R MC2R MCAM MCAT MCL1 MCM2 MCM3 MCM4 MCM5 MCM6 MCM7 MCM8 MCTS1 MDC1 MDK MDM2 MDM4 ME1 MECOM MEF2A MEF2C MEF2D MEFV MEIS1 MELTF MEOX2 MEP1A MET METAP2 MFN2 MFSD2A MGAT5 MGAT5B MGMT MGP MGST1 MIA MICB MIF MIP MITF MKI67 MKNK2 MLANA MLH1 MLYCD MME MMP10 MMP11 MMP12 MMP13 MMP14 MMP17 MMP2 MMP20 MMP28 MMP3 MMP7 MMP9 MMRN1 MNAT1 MNDA MPG MPL MPO MPZ MS4A1 MSC MSH2 MSH6 MSLN MSMB MSX1 MT1E MT1F MT1G MTA1 MTA3 MTDH MTHFR MTTP MUC1 MUC17 MUC3A MUC4 MUC6 MVP MX1 MXD1 MYB MYBL1 MYBL2 MYC MYCBP MYCN MYEF2 MYH10 MYH11 MYH6 MYL2 MYL7 MYL9 MYOCD MYOG NAIP NAMPT NANOG NBN NCAM1 NCF2 NCOA3 NCOR1 NCOR2 NDC80 NDRG1 NDRG2 NDUFA13 NDUFV1 NDUFV2 NEDD4L NEFL NEIL1 NES NETO2 NEUROD1 NEUROD4 NEUROG1 NEUROG2 NEUROG3 NFATC1 NFATC2 NFE2 NFKB1 NFKB2 NFKBIA NFKBIB NFKBIZ NFYA NGF NGFR NHLH1 NKX2-1 NKX2-5 NKX3-1 NKX6-1 NLRC4 NLRP2 NME3 NMNAT2 NMU NOD1 NOD2 NOL7 NOLC1 NOS1 NOS2 NOS3 NOSTRIN NOTCH1 NOTCH3 NOTCH4 NOTUM NOX1 NOX4 NOX5 NPAS2 NPAT NPC1L1 NPHS1 NPHS2 NPPA NPPB NPY NQO1 NQO2 NR0B1 NR0B2 NR1H3 NR1H4 NR1I2 NR1I3 NR2E3 NR2F1 NR2F6 NR3C1 NR4A1 NR4A3 NR5A1 NR5A2 NRCAM NRF1 NRIP1 NRXN1 NSFL1C NT5E NTF3 NTRK1 NTRK3 NTS NUCB1 NUCLEOLIN NUPR1 OAS1 OCLN ODC1 OGG1 OGN OLFM4 OLR1 ONECUT1 OPRM1 OPTN ORMDL3 OSM OTC OXT OXTR P2RY10 P4HA1 PADI3 PAEP PAK1 PANK2 PAPSS2 PARG PARP1 PAX2 PAX3 PAX5 PAX6 PBX1 PBXIP1 PC PCK2 PCLAF PCNA PCSK1 PCSK2 PCSK6 PCSK9 PCYT1A PDCD1 PDCD2 PDE5A PDE6A PDE6B PDE7A PDGFA PDGFB PDGFC PDGFRA PDGFRB PDHA1 PDHX PDIA2 PDIA6 PDK1 PDK2 PDK4 PDYN PEA15 PEBP1 PECAM1 PEG10 PELP1 PENK PER1 PER2 PER3 PERP PF4 PFDN4 PFKFB3 PFKFB4 PGF PGK1 PGLYRP2 PGR PHB1 PHGDH PHLDA1 PHOX2A PIAS3 PIGR PIK3CA PIK3CD PIK3R3 PIN1 PIP PIP5K1C PKLR PKP3 PLA2G2A PLAA PLAC1 PLAGL1 PLAT PLAU PLAUR PLD1 PLG PLIN1 PLIN2 PLK1 PLK3 PLOD1 PLTP PLXNA1 PMAIP1 PMEL PML PMP22 PNOC PNRC1 PNRC2 PODXL POLA1 POLB POLD1 POLD2 POLE2 POLK POLR2C POMGNT1 PON1 PON2 POR POSTN POU1F1 POU2AF1 POU2F1 POU2F2 POU3F2 POU4F1 POU4F2 POU5F1 PPARA PPARD PPARG PPARGC1A PPBP PPIG PPL PPM1D PPOX PPP1R13B PPP1R3C PPP2CA PPP2R2B PPP2R2D PRAM1 PRAME PRDM1 PRDM2 PRDX2 PRDX3 PRDX5 PRF1 PRG2 PRG3 PRKAB1 PRKCA PRKCB PRKCE PRKCQ PRKN PRL PRMT1 PRNP PROC PRODH PROM1 PROX1 PRSS50 PRSS8 PRTN3 PSEN1 PSEN2 PSG1 PSG5 PSG7 PSIP1 PSMB10 PSMB9 PSMC5 PSMD11 PTAFR PTBP1 PTEN PTGDR2 PTGDS PTGER2 PTGER4 PTGES PTGFR PTGIR PTGS1 PTGS2 PTH PTHLH PTK6 PTMA PTN PTP4A1 PTPA PTPN1 PTPN13 PTPN6 PTPRC PTPRO PTPRZ1 PTTG1 PTTG1IP PURA PVR RAB3A RAB4B RAC1 RACGAP1 RAD21 RAD51 RAD51B RAD9A RAG1 RAG2 RAP1A RARA RARB RARG RARRES1 RASGEF1B RASGRP1 RASGRP3 RASSF1 RB1 RBBP8 RBL1 RBP3 RCC1 RDX RECK RECQL4 REEP5 REG4 RELA RELB RELN REN REPS2 REST RET RETN RFC3 RGN RGS4 RHOA RHOB RHOC RIGI RIPK2 RLN1 RLN2 RNASE2 RNASEL RND3 RNF111 RNF7 ROR1 RORA RORC ROS1 RPA2 RPL3 RPLP0 RPRM RPS3A RPS6KA3 RPTOR RRAS2 RRM1 RRM2 RRM2B RRP1B RS1 RSPO2 RTN3 RUNX1 RUNX1T1 RUNX2 RUNX3 RXFP2 RXRA S100A10 S100A4 S100A6 S100A7 S100A9 S100B S100P S1PR1 SAA1 SALL2 SALL4 SAMD4A SART3 SAT1 SATB1 SCAI SCARB1 SCARB2 SCARF1 SCD SCG3 SCN9A SCNN1A SCNN1B SCT SCTR SDC4 SDHB SELL SELP SEMA6A SEMG1 SERBP1 SERPINA3 SERPINB1 SERPINB2 SERPINB5 SERPINB9 SERPINC1 SERPINE1 SERPINF1 SESN1 SESN3 SET SETD2 SETDB1 SF1 SFN SFRP1 SFRP2 SFTPB SFTPC SFTPD SGK1 SGPL1 SH2D1A SH3BP2 SHBG SHH SHMT1 SIAH1 SIDT1 SIGIRR SIGMAR1 SIM2 SIRT1 SIRT2 SIRT6 SIVA1 SIX3 SIX4 SKIL SLC10A1 SLC10A2 SLC13A3 SLC13A4 SLC15A1 SLC16A1 SLC19A1 SLC19A3 SLC1A3 SLC1A4 SLC20A1 SLC22A2 SLC22A3 SLC22A4 SLC22A6 SLC22A8 SLC22A9 SLC25A20 SLC25A27 SLC26A3 SLC29A1 SLC2A1 SLC2A2 SLC2A3 SLC2A4 SLC31A1 SLC34A2 SLC39A1 SLC39A3 SLC39A8 SLC3A2 SLC46A1 SLC4A2 SLC5A1 SLC5A5 SLC5A8 SLC6A3 SLC6A4 SLC6A6 SLC7A1 SLC7A5 SLC8A3 SLC9A1 SLC9A2 SLCO1B3 SLIT2 SLPI SMAD1 SMAD3 SMAD4 SMAD6 SMAD7 SMARCA1 SMARCB1 SMARCD3 SMO SMPD1 SMUG1 SNAI1 SNAI2 SNAI3 SNAP25 SNAP91 SNAPC1 SNCA SNCB SND1 SNRPN SOCS1 SOCS2 SOCS3 SOCS7 SOD1 SOD2 SOST SOX1 SOX10 SOX14 SOX18 SOX2 SOX3 SOX4 SOX7 SOX9 SP1 SP100 SP3 SP4 SP7 SPAG6 SPARC SPAST SPHK1 SPINK4 SPN SPRR1A SPRR1B SPRR3 SPRY1 SPRY2 SQSTM1 SRC SRD5A1 SRD5A3 SREBF1 SREBF2 SRF SRPX SRPX2 SRR SRSF1 SRY SSPN SSTR1 SSTR2 ST3GAL1 ST3GAL3 ST3GAL4 ST3GAL5 ST6GAL1 STAR STARD3 STARD7 STAT1 STAT2 STAT3 STAT4 STAT5A STAT5B STAT6 STIM1 STIP1 STK11 STK39 STMN1 STMN2 STS SULT1E1 SULT2A1 SUMO1 SUMO2 SURF1 SURF2 SYK SYMPK SYN1 SYN2 SYP SYTL4 TAC1 TAC3 TAF1A TAF1B TAF7 TAGLN TAL1 TALDO1 TANK TAP1 TAP2 TAPBP TAT TBP TBX18 TBX21 TBX3 TBX4 TBX5 TBXA2R TBXAS1 TBXT TCEAL1 TCERG1 TCF12 TCF3 TCF4 TCF7 TCF7L2 TCN2 TDG TDO2 TDRD1 TEK TERF1 TERF2 TERT TF TFAM TFAP2A TFAP4 TFDP1 TFF1 TFF2 TFF3 TFPI2 TFRC TG TGFA TGFB1 TGFB1I1 TGFB2 TGFB3 TGFBR1 TGFBR2 TGFBR3 TGIF1 TGIF2 TGM4 TH THBD THBS1 THBS2 THRSP THY1 TIAL1 TICAM1 TIMP1 TIMP2 TIMP3 TINF2 TJP1 TK1 TLCD3A TLR10 TLR2 TLR3 TLR4 TLR6 TLR7 TLR9 TLX1 TLX2 TM4SF1 TMEM158 TMEM71 TMPO TMPRSS2 TNF TNFAIP3 TNFAIP6 TNFRSF10A TNFRSF10B TNFRSF11A TNFRSF11B TNFRSF12A TNFRSF13C TNFRSF17 TNFRSF1B TNFRSF21 TNFRSF9 TNFSF10 TNFSF11 TNFSF13B TNFSF14 TNFSF4 TNIP3 TNNI3 TNPO1 TOE1 TOMM34 TOMM70 TOP1 TOP1MT TOP2A TOP3A TOPBP1 TP53BP2 TP53I3 TP53INP1 TP63 TP73 TPH1 TPH2 TPMT TPO TRAF1 TRAF2 TRAF6 TRH TRIB2 TRIB3 TRIM22 TRPC1 TRPM1 TRPS1 TRPV6 TSC1 TSC2 TSG101 TSHB TSHR TSLP TTK TUBB3 TWIST1 TWIST2 TXN TXN2 TXNIP TXNRD1 TXNRD2 TYK2 TYMP TYMS TYR TYRP1 U2AF2 UBA7 UBB UBC UBE2C UBE2D3 UBE2I UBE2S UBE4B UCP1 UCP2 UGCG UGDH UGT1A6 UGT2B15 UGT2B17 UGT2B4 UHRF1 ULBP1 ULK1 UPP1 USP26 USP7 UTF1 UTRN UXT VAMP2 VCAM1 VCAN VCP VDR VEGFA VEGFB VEGFC VEGFD VGF VHL VIM VIP VLDLR VMP1 VWF WAS WASF2 WASF3 WBP1 WDR5 WEE1 WFDC2 WFS1 WIF1 WNT11 WNT2 WNT2B WNT4 WNT5A WNT7B WRN WT1 WWOX XAF1 XIAP XPA XPC XPO1 YBX1 YES1 YWHAQ YY1 ZAP70 ZBTB4 ZEB1 ZFHX3 ZFP36 ZFP42 ZHX1 ZHX2 ZNF148 ZNF175 ZNF202 ZNF205 ZNF217 ZNF268 ZNF300 ZNF652

Column: 41467_2019_9695_MOESM3_ESM.xlsx-TRactivity_proteinCorr-Sheet_4_Correlation_of_TR_activity_with_TR_protein_abundance_for_100_TRs
Caption: for 53 cell lines with a genome-scale network of literature-curated TR-target gene interactions (TRRUST database**2**)  Supplementary Data 2
Genes (100): AATF AIP APEX1 ARID1A BIN1 BRD7 BTF3 CEBPB CEBPZ CHD4 CNBP COPS5 CRABP2 CTBP1 CTNNB1 DEK DNMT1 EHMT2 EIF2AK2 ENO1 EWSR1 FHL2 FUBP1 FUBP3 FUS GTF2B GTF2I HCFC1 HDAC1 HDAC2 HDGF HEXIM1 HMGA1 HMGA2 HMGB2 HMGN1 HMGN3 HNRNPD HTATIP2 ID1 IFI16 ILF2 ILF3 KHDRBS1 KHSRP LRRFIP1 MAFF MCM6 MECP2 MTA1 MTA3 MYBBP1A NCOR2 NELFB NFKB2 NPM1 PA2G4 PARP1 PAWR PDCD11 PGR PHB2 PIR PML PTMA PURA RB1 RBBP7 RBMX RELA SCAND1 SF1 SFPQ SIN3A SMAD3 SMARCB1 SND1 SNW1 SP1 SRSF1 SSB STAT1 STAT3 STAT5B STAT6 TAF5 TIAL1 TP53 TP53BP1 TRIM28 TRRAP TSG101 UBTF UHRF1 USF2 XRCC5 XRCC6 YBX1 YY1 ZFHX3

Column: 41467_2019_9695_MOESM3_ESM.xlsx-TRactivity_transcriptCorr-Sheet_5_Correlation_of_TR_activity_with_TR_transcript_abundance_for_696_TRs
Caption: for 53 cell lines with a genome-scale network of literature-curated TR-target gene interactions (TRRUST database**2**)  Supplementary Data 2
Genes (695): AATF ABL1 AHR AIP AIRE ANKRD1 APBB1 APC APEX1 AR ARID1A ARID3A ARNT ARX ASCL1 ASH1L ASXL1 ATF2 ATF3 ATF4 ATF5 ATF6 ATF7 ATM ATOH1 BACH1 BACH2 BARD1 BARX2 BCL11A BCL11B BCL3 BCL6 BHLHE41 BIN1 BMAL1 BMAL2 BPTF BRCA1 BRD7 BRIP1 BTAF1 BTF3 BTG2 CBFA2T3 CBFB CBX6 CBX7 CBX8 CDCA7L CDX1 CDX2 CEBPA CEBPD CEBPE CEBPG CEBPZ CHD4 CHD8 CIITA CITED2 CLOCK CNBP CNOT7 CNOT8 COP1 COPS5 CRABP2 CREB1 CREB3 CREB3L1 CREB5 CREBBP CRTC1 CRX CTBP1 CTCFL CTNNB1 CTNNBIP1 CUX1 DACH1 DBP DDB2 DDIT3 DEAF1 DEK DLX3 DLX4 DLX5 DNMT1 DNMT3A DNMT3L DR1 E2F1 E2F2 E2F3 E2F4 E2F5 E2F6 E2F7 E2F8 E4F1 EAPP EBF1 ECD EGR1 EGR2 EGR3 EHF EIF2AK2 ELF1 ELF2 ELF3 ELF4 ELK1 ELK3 ELK4 ELL EN1 ENO1 EP300 EPAS1 ERCC2 ERCC3 ERF ERG ESR1 ESR2 ESRRA ESRRG ETS1 ETS2 ETV1 ETV2 ETV3 ETV4 ETV5 ETV6 EVX1 EWSR1 EZH2 FHL2 FLI1 FOS FOSB FOSL1 FOSL2 FOXA1 FOXA2 FOXA3 FOXC1 FOXD3 FOXE1 FOXF1 FOXF2 FOXG1 FOXH1 FOXJ1 FOXK2 FOXL1 FOXL2 FOXM1 FOXN1 FOXN4 FOXO1 FOXO3 FOXO4 FOXP1 FOXP2 FOXP3 FOXQ1 FUBP1 FUBP3 FUS GABPA GABPB1 GABPB2 GATA1 GATA2 GATA3 GATA4 GATA5 GATA6 GBX2 GCM1 GCM2 GFI1 GFI1B GLI1 GLI2 GLI3 GLIS3 GRHL1 GSC GTF2B GTF2I GTF3A GZF1 HAND2 HAX1 HBP1 HCFC1 HDAC1 HDAC10 HDAC11 HDAC2 HDAC3 HDAC4 HDAC5 HDAC7 HDAC9 HDGF HES6 HEXIM1 HEY1 HEY2 HHEX HIC1 HIF1A HIF3A HINFP HIPK2 HIVEP2 HLF HLX HMGA1 HMGA2 HMGB2 HMGN1 HMGN3 HNF1A HNF4A HNF4G HNRNPD HOPX HOXA1 HOXA10 HOXA11 HOXA4 HOXA5 HOXA7 HOXA9 HOXB1 HOXB13 HOXB4 HOXB7 HOXC11 HOXC13 HOXC6 HOXC8 HOXD1 HOXD3 HOXD9 HR HSF2 HSF4 HTATIP2 ID1 ID2 ID3 ID4 IFI16 IKBKB IKZF1 ILF2 ILF3 ING1 ING2 ING4 IRF2 IRF3 IRF4 IRF5 IRF6 IRF7 IRF8 IRF9 ISL1 JARID2 JDP2 JUN JUNB JUND KAT2B KAT5 KAT6A KCNIP3 KDM2A KDM4B KDM4C KHDRBS1 KHSRP KLF1 KLF10 KLF11 KLF12 KLF13 KLF15 KLF16 KLF2 KLF3 KLF4 KLF5 KLF6 KLF7 KLF8 KLF9 KMT2C L3MBTL1 LCOR LDB1 LEF1 LHX2 LHX3 LHX4 LIMD1 LIN28A LMO2 LMO3 LMO4 LMX1B LRRFIP1 LYL1 MAF MAFB MAFF MAFG MAFK MAML1 MAX MAZ MBD1 MBD2 MCM6 MECP2 MED15 MED23 MEF2A MEF2C MEF2D MEIS1 MEN1 MITF MLLT10 MLLT3 MLX MLXIPL MRTFA MSC MSX1 MSX2 MTA1 MTA2 MTA3 MXD1 MXD4 MXI1 MYB MYBBP1A MYBL1 MYBL2 MYC MYCN MYF5 MYF6 MYOCD MYOD1 MYOG MZF1 NAB1 NANOG NCOA1 NCOA2 NCOA3 NCOA4 NCOA6 NCOR1 NCOR2 NEUROD1 NEUROG3 NFAT5 NFATC1 NFATC2 NFATC3 NFATC4 NFE2 NFE2L1 NFE2L2 NFIA NFIB NFIC NFIL3 NFIX NFKB1 NFKB2 NFKBIA NFRKB NFYA NFYB NFYC NHLH2 NKX2-1 NKX2-2 NKX2-3 NKX2-5 NKX3-1 NOTCH3 NPAS1 NPAS2 NPAS3 NPM1 NR0B1 NR0B2 NR1H2 NR1H3 NR1H4 NR1I2 NR1I3 NR2C2 NR2E3 NR2F1 NR2F2 NR2F6 NR3C1 NR4A1 NR4A2 NR4A3 NR5A1 NR5A2 NRF1 NRIP1 NRL NSD1 NSD2 NUPR1 ONECUT1 ONECUT2 OTX1 OTX2 PA2G4 PARP1 PAWR PAX1 PAX2 PAX3 PAX4 PAX5 PAX6 PBX1 PBX2 PCGF2 PDCD11 PER1 PER2 PGR PHB2 PHF10 PHOX2A PHOX2B PIAS1 PIAS2 PIAS3 PIAS4 PIR PITX1 PITX2 PITX3 PKNOX1 PLAG1 PLAGL1 PLAGL2 PML POLR1A POLR1H POU1F1 POU2AF1 POU2F1 POU2F2 POU3F1 POU3F2 POU3F4 POU4F1 POU4F2 POU5F1 PPARA PPARD PPARG PPARGC1A PRDM1 PRDM14 PREB PROX1 PTMA PTTG1 PURA RAD51 RARA RARB RARG RB1 RB1CC1 RBBP7 RBL1 RBMX RBPJ REL RELA RELB REST RFX2 RFX3 RFX5 RFXANK RFXAP RNF14 RORA RORC RREB1 RUNX1 RUNX1T1 RUNX2 RUNX3 RXRA SALL3 SALL4 SATB1 SATB2 SCAND1 SEC14L2 SERTAD1 SETBP1 SF1 SFPQ SHOX SIM2 SIN3A SIRT1 SIRT2 SIX1 SKI SKIL SLA2 SLC2A4RG SMAD1 SMAD2 SMAD3 SMAD4 SMAD7 SMARCA1 SMARCA4 SMARCB1 SMURF2 SNAI1 SNAI2 SND1 SNIP1 SNW1 SOX10 SOX11 SOX17 SOX2 SOX3 SOX4 SOX5 SOX6 SOX9 SP1 SP100 SP2 SP3 SP4 SP7 SPDEF SPEN SPIB SRCAP SREBF1 SREBF2 SRF SRSF1 SRY SSB STAT1 STAT2 STAT3 STAT4 STAT5A STAT5B STAT6 SUGP1 SUPT3H TAF5 TAL1 TBL1X TBP TBR1 TBX2 TBX20 TBX21 TBX3 TBX5 TCEAL1 TCF12 TCF19 TCF21 TCF3 TCF4 TCF7 TCF7L2 TCFL5 TEAD1 TEAD4 TEF TFAP2A TFAP2B TFAP2C TFAP4 TFCP2 TFCP2L1 TFDP1 TFDP3 TFEB TGIF1 THRA THRB TIAL1 TLE5 TLX1 TNFAIP3 TOB1 TP53BP1 TP63 TP73 TRERF1 TRIB3 TRIM16 TRIM24 TRIM28 TRPS1 TRRAP TSC22D1 TSC22D3 TSG101 TTF2 TWIST1 TWIST2 UBTF UHRF1 URI1 USF1 USF2 UTF1 VDR VEZF1 VHL WT1 WWP1 WWTR1 XPC XRCC5 XRCC6 YBX1 YY1 ZBTB16 ZBTB17 ZBTB2 ZBTB5 ZBTB7A ZEB1 ZEB2 ZFHX3 ZFP36 ZFP36L1 ZHX2 ZHX3 ZIC1 ZIC2 ZMYND11 ZNF143 ZNF148 ZNF160 ZNF175 ZNF202 ZNF217 ZNF224 ZNF239 ZNF24 ZNF267 ZNF300 ZNF350 ZNF382 ZNF383 ZNF444 ZNF76 ZSCAN21
